Paper: PMC8414571
Source: Rummagene, which extracts columns of genes from supplementary tables. Genes are given as human symbols even where the study used another organism, and not in the table's order.

Column: Data_Sheet_1.xlsx-homozygote-GeneName
Caption: Click here for additional data file
Genes (7): ZNF717 MTO1 UMAD1 KDM5A CHMP6 CTU2 POLA1
